Paper: PMC5360591
Gene lists read by software from the paper's tables and supplementary files (Rummagene). Names were converted to human gene symbols, whatever the organism studied; row order is not kept.

Column: mmc10.xlsx-PAMresults_HNSCC_c3Vs1245_most-Supplementary_table_9_Genes_stably_used_by_the_PAM_classifier_to_classify_the_CIMP-Atypical_suntype_across_all_100_folds_of_cross_validation
Caption: CIMP-Atypical subtype relative to other subtypes that were consistently used across all cross-validation folds (**Supplementary Table 9**)  Supplementary Table 9Genes stably used by the PAM classifier to classify the CIMP-Atypical subtype across all 100 folds of cross validation
Genes (36): ARHGEF26 ARMCX6 AS3MT BATF2 BEX2 CD274 CHDH CNNM1 COCH CXCL10 CXCL11 EPHX3 GBP5 GGT7 GLB1L2 HPDL KRT19 KRTCAP3 MLF1 MRAP2 MYO5C NTRK2 PBX1 PDCD1LG2 PGAP4 PLEKHG4 PLEKHG6 PODXL2 PXYLP1 RGS20 RIGI RND2 SAMD12 VEGFC WARS1 WNK2

Column: mmc6.xlsx-TCGA_HNSC_SAM_MA_Cluster3_Upreg-Supplementary_table_5_Genes_upregulated_and_downregulated_in_the_CIMP-Atypical_subtype_relative_to_other_MethylMix_subtypes
Caption: factors associated with the CIMP-Atypical subtypes, we identified genes overexpressed in the CIMP-Atypical subtype (**Supplementary Table 5**)  Supplementary Table 5Genes upregulated and downregulated in the CIMP-Atypical subtype relative to other MethylMix subtypes
Genes (1706): A1BG AADAC AADAT ABAT ABCA13 ABCA3 ABCC5 ABCC6 ABHD1 ABI3BP ABLIM3 ABO ACACB ACBD7 ACKR3 ACP3 ACSL5 ACSL6 ACSM3 ACSS3 ADAD2 ADAM11 ADAM22 ADAM23 ADAM28 ADAM32 ADAMTS16 ADAMTS17 ADAMTS18 ADAMTS3 ADAMTS8 ADAMTSL3 ADAMTSL4 ADCY2 ADCY5 ADD2 ADGRB1 ADGRB2 ADGRG2 ADGRL3 ADGRV1 ADH7 ADHFE1 ADM2 ADORA1 ADRA2A ADRA2B ADRA2C ADSS1 AFF2 AFF3 AGR2 AGT AHRR AIFM3 AIM2 AJM1 AK7 AK8 AKNAD1 AKR1C1 AKR1C2 AKR1C3 AKR1E2 AKR7A3 ALCAM ALDH1A1 ALDH1L1 ALDH3A1 ALDH5A1 ALOX12 ALOX15 AMDHD1 AMIGO1 AMIGO2 AMN AMOT AMY2B ANGPT1 ANK2 ANKK1 ANKLE1 ANKRD24 ANKRD45 ANKRD53 ANKRD6 ANKS1B ANOS1 ANXA1 ANXA3 AP3B2 APBA2 APLP1 APOBEC3A APOBEC3B APOD APOL3 APOL4 AQP3 AREG ARFGEF3 ARHGAP24 ARHGAP4 ARHGEF26 ARHGEF33 ARK2C ARL14 ARMCX1 ARMCX2 ARMH4 ARNT2 ARSI ARSL ART3 AS3MT ASB9 ASIC3 ASPHD1 ASRGL1 ASTN2 ATP13A4 ATP1B2 ATP6V0E2 ATP6V1B1 ATRNL1 AVPR2 B3GALT2 B4GALNT1 B4GALNT4 B4GALT6 BAALC BAIAP2L2 BAIAP3 BAMBI BANK1 BARX1 BATF2 BBOX1 BCAS1 BCHE BCL2 BCL2L10 BCL2L15 BCO1 BDNF BEND5 BEND7 BEST4 BEX2 BEX4 BEX5 BHLHA15 BHLHE22 BHLHE41 BHMT2 BIK BLK BMP7 BMP8B BNC2 BRSK1 BRSK2 BSN BSPRY BST2 BTBD16 BTC BTNL9 C10orf105 C14orf132 C19orf18 C1QA C1QB C1QC C1QTNF12 C1QTNF3 C1QTNF6 C1orf115 C20orf204 C2CD4B C2CD4D C2orf15 C2orf72 C3AR1 C3orf70 C5 C6orf141 C6orf52 C7 C8G C8orf48 CA13 CA2 CA8 CABYR CACNA1B CACNA1D CACNA1F CACNA1I CACNA2D1 CACNA2D2 CACNA2D3 CACNB4 CADM1 CALB1 CALHM6 CAMK2N1 CAND2 CAPN14 CAPN6 CAPS CARMIL3 CASKIN1 CASP5 CAV1 CBFA2T3 CBS CCBE1 CCDC110 CCDC136 CCDC148 CCDC152 CCDC154 CCDC184 CCDC3 CCDC39 CCDC74A CCDC74B CCDC78 CCDC8 CCDC80 CCDC85A CCDC89 CCL26 CCL3 CCL4 CCL4L2 CCL5 CCL7 CCL8 CCNB3 CCND2 CCNI2 CCR10 CCSER1 CD1D CD200 CD209 CD244 CD274 CD80 CD8A CDA CDH23 CDH26 CDH8 CDHR1 CDHR3 CDKL2 CDO1 CDSN CDX1 CEACAM19 CEACAM4 CECR2 CEL CELF5 CELF6 CENPV CEP126 CEP15 CES1 CES3 CFAP210 CFAP300 CFAP43 CFAP92 CGN CGNL1 CGREF1 CHAD CHDH CHL1 CHODL CHP2 CHRD CHRFAM7A CHRM3 CHRNA3 CHRNA7 CHRNB2 CHRNB4 CHST10 CHST6 CHST8 CIART CILP2 CIMAP3 CKB CLCN4 CLDN1 CLDN11 CLDN14 CLDN16 CLDN2 CLDN4 CLDN7 CLGN CLIC3 CLIC6 CLMP CLSTN2 CLU CLXN CMPK2 CNGB1 CNIH2 CNIH3 CNNM1 CNR1 CNTN4 COCH COL10A1 COL17A1 COL21A1 COL26A1 COL28A1 COL4A3 COL4A4 COL8A2 COL9A2 COLEC11 COLGALT2 COMP COXFA4L2 CP CPA4 CPE CPEB1 CPNE7 CPXM2 CRABP1 CRACD CRACR2B CRAT CRCT1 CREG2 CRISPLD1 CRMP1 CRPPA CRTAC1 CRYBB2 CRYGS CRYM CSPG5 CST6 CTF1 CTHRC1 CTSV CTTNBP2 CUZD1 CX3CL1 CXCL10 CXCL11 CXCL17 CXCL9 CXCR1 CYP11A1 CYP1B1 CYP27A1 CYP27B1 CYP27C1 CYP2E1 CYP2S1 CYP2W1 CYP3A5 CYP4F11 CYP4F12 CYP4F3 CYP4X1 CYP7B1 CYSRT1 DACH1 DACT2 DACT3 DAGLA DAPL1 DBNDD1 DCDC2 DCHS2 DCST2 DDAH1 DDX60 DEFB103B DEGS2 DEPTOR DERL3 DGKG DGKI DIRAS1 DLEC1 DLG2 DLGAP1 DLX3 DLX6 DMC1 DMGDH DMKN DMRT2 DMRT3 DMRTA1 DMTN DNAAF11 DNAAF3 DNAH11 DNAH14 DNAH2 DNAH6 DNAH7 DNAJC12 DNAJC22 DNALI1 DNM1 DOC2A DOC2B DPEP1 DPT DPY19L2 DPYSL3 DPYSL4 DRC11 DRC9 DRD4 DSCAML1 DSG1 DTNA DUSP15 DUSP2 DUSP4 DUSP9 DYNC1I1 DZIP1L E2F5 EBF4 EDA EDIL3 EDNRA EFCAB13 EFCAB6 EFCC1 EFEMP2 EFHC2 EGF EGR2 ELAPOR1 ELAVL2 ELF3 ELF5 ELFN1 ELFN2 ELN ELOVL2 EMB EMID1 EMILIN3 EML6 ENHO ENO2 ENPP1 ENPP4 ENPP5 ENPP6 ENTREP2 EPB41L1 EPCAM EPDR1 EPGN EPHB1 EPHB6 EPHX3 EPHX4 EPPK1 EPS8 EPSTI1 ERC2 EREG ERICH5 ESPNL ETNK2 ETV1 ETV7 EVC2 EYA1 EYA2 EYA4 F10 F3 FA2H FABP5 FADS2 FAM110B FAM149A FAM171A1 FAM171A2 FAM171B FAM180A FAM181B FAM184A FAM221A FAM3B FAM43B FAM78B FAM81A FAM86B1 FAM90A1 FARP1 FASLG FAT3 FAXC FAXDC2 FBLN2 FBP1 FBXL16 FBXL7 FBXO15 FBXO43 FCER1G FCGBP FCGR3A FCHO1 FDCSP FEZ1 FGF12 FGF13 FGF14 FGF18 FGF2 FGFBP1 FGFBP2 FGFR1 FHIT FIGNL2 FILIP1 FKBP10 FLRT1 FLRT3 FMO2 FMO3 FNDC1 FNDC5 FOLH1 FOLR1 FOSL1 FOXA1 FOXA3 FOXD3 FOXE1 FOXF1 FOXH1 FOXP2 FPR3 FRAS1 FREM1 FREM2 FRY FRZB FSTL3 FSTL4 FUT6 FXYD6 FZD7 FZD9 G0S2 GABRA3 GABRB3 GABRD GABRP GABRQ GAL GALNT12 GALNT16 GALNT5 GALNT6 GALR2 GAMT GAP43 GASK1A GATM GBP1 GBP3 GBP4 GBP5 GCHFR GCK GCNT2 GCNT3 GDA GDF15 GFRA1 GFRA3 GHRL GIPC2 GJB2 GJB6 GKAP1 GLB1L2 GLI2 GLRB GLS2 GLYATL2 GNAZ GNB3 GNG7 GNLY GNMT GOLGA7B GOLGA8A GOLGA8B GPAT2 GPC2 GPC3 GPER1 GPLD1 GPNMB GPR143 GPR156 GPR160 GPR173 GPR19 GPR37L1 GPR39 GPR63 GPR68 GPR83 GPR85 GPRC5B GPRC5C GPRC5D GPRIN2 GPT GPX2 GPX3 GPX7 GRB14 GREB1 GREM2 GRID2IP GRIN1 GRIN2A GRIN2C GRIN2D GRK7 GRM8 GSDMA GSDMC GSPT2 GSTA4 GSTM2 GSTM3 GSTM4 GSTM5 GSTO2 GUCY1B1 GULP1 GYG2 GZMA GZMB GZMH H2AC25 H2BC15 H3C14 H4C14 HAAO HAP1 HAPLN4 HEPHL1 HERC5 HERC6 HES6 HEY1 HHIPL1 HHIPL2 HID1 HIF3A HLA-DRB1 HLA-DRB5 HLF HMGN5 HMSD HOGA1 HOXA10 HOXA2 HOXA4 HOXA5 HOXA7 HOXB2 HOXB3 HOXB4 HOXC13 HOXC8 HOXD1 HPCA HPDL HPGDS HPN HRCT1 HS3ST2 HSD11B1L HSD17B3 HTR2B HTR7 HUNK HYDIN ICA1 ICAM4 ICOS ID4 IDO1 IFI44 IFI44L IFI6 IFIT1 IFIT2 IFIT3 IFITM1 IFNE IFNG IGFBP2 IGFBP5 IGFBP6 IGSF1 IGSF10 IGSF11 IGSF9B IL12RB1 IL18 IL18RAP IL1A IL1B IL20 IL24 IL33R IL34 IL40 ILDR1 INHBA INHBB INHBE INMT INPP4B INSYN1 IQCN IRAK3 IRF1 IRX6 ISG15 ISLR2 ISM2 ISYNA1 ITGA3 ITGBL1 ITPKA ITPRIPL1 JAKMIP2 JAKMIP3 JPH1 JPH3 KATNAL2 KAZALD1 KCNC3 KCNE2 KCNE3 KCNG1 KCNG3 KCNH1 KCNH2 KCNH4 KCNIP2 KCNIP3 KCNJ11 KCNK15 KCNMB2 KCNMB4 KCNN1 KCNN3 KCNQ4 KCNS1 KCNS3 KCNT2 KHDRBS3 KHK KIAA0319 KIAA1549 KIF26A KIF5A KIF7 KIR2DL4 KIRREL3 KIT KL KLB KLF15 KLHDC8A KLHDC9 KLHL23 KLHL35 KLK5 KLK7 KLK8 KLK9 KLRG2 KPRP KRT1 KRT13 KRT14 KRT16 KRT17 KRT19 KRT2 KRT32 KRT34 KRT6A KRT6B KRT6C KRT7 KRT74 KRT8 KRTCAP3 KRTDAP KSR2 KYNU L3MBTL1 L3MBTL4 LAG3 LAMA2 LAYN LCE3D LCE3E LDHD LDLRAD4 LDOC1 LEAP2 LEF1 LEMD1 LGALS4 LGI2 LGI3 LGR5 LGR6 LHX2 LIAT1 LIF LIFR LILRA3 LILRA6 LILRB2 LILRB5 LIMCH1 LIPE LIPG LMCD1 LMOD1 LONRF2 LONRF3 LOXL1 LOXL4 LRATD1 LRFN1 LRP3 LRRC10B LRRC17 LRRC24 LRRC4 LRRC43 LRRC4B LRRC69 LRRC73 LRRIQ3 LRRN1 LRRN2 LRRN4CL LSAMP LTC4S LTF LTK LUM LURAP1 LXN LY75 LYG1 LYPD5 LYPD6 M1AP MACROD2 MAGED4 MAGED4B MAL MANSC1 MAOA MAOB MAP10 MAP1B MAP1LC3A MAP2K6 MAP6 MAP7D2 MAP9 MAPK10 MAPK4 MAPK8IP1 MAPK8IP2 MAST1 MATN2 MCF2L ME1 ME3 MECOM MED12L MEFV MEGF10 MELTF MERTK MESP1 MESP2 METTL27 MEX3A MFAP3L MFAP4 MFSD6L MGAT3 MGP MGST1 MICAL2 MICU3 MITF MLC1 MLLT11 MLPH MLXIPL MMP1 MMP23B MMP25 MMP7 MORN3 MOV10L1 MOXD1 MPDZ MPP2 MPPED2 MPV17L MRAP2 MROH6 MS4A7 MSI1 MSLN MSMB MT1E MT1G MT2A MTARC1 MTARC2 MTMR8 MTUS2 MUC20 MUC4 MX1 MX2 MXRA8 MYB MYCN MYEF2 MYH11 MYH14 MYH7B MYL9 MYO15B MYO5C MYRF MYRIP NAALADL2 NACAD NALF2 NANOS3 NAP1L2 NAP1L3 NAV3 NBEA NCALD NCAM2 NCMAP NCR3LG1 NDN NDNF NDP NDRG4 NECAB1 NECTIN3 NEFH NEGR1 NEURL1 NEXN NFE2 NINJ2 NIPAL4 NKAIN2 NKD2 NKG7 NKX3-2 NLGN3 NLRP3 NMB NMNAT3 NMU NOS1AP NOS2 NOTUM NOVA1 NOXO1 NPB NPC1L1 NPM2 NPNT NPR3 NPTXR NPW NR2F1 NR3C2 NR4A1 NR4A2 NRCAM NRG1 NRG4 NRIP3 NRTN NRXN2 NRXN3 NSUN7 NT5E NT5M NTF3 NTN5 NTRK2 NTRK3 NTS NUDT10 NUDT11 NUP210 NUPR1 NXPH4 NYAP1 NYNRIN OAS2 OAS3 OASL OBSCN ODAD1 ODAD3 ODAD4 ODC1 OGDHL OGN OLFM1 OMD OSGIN1 OSR1 OTUD7A OTX1 OXCT2 OXER1 OXGR1 P2RY1 P3H3 P4HA3 P4HTM PABPC4L PALM PALM2AKAP2 PALM3 PAMR1 PANX2 PAQR5 PAQR6 PARD6A PARM1 PAX1 PAX6 PAX9 PBX1 PCBP3 PCDH19 PCDH7 PCDHB11 PCDHB12 PCDHB2 PCDHB3 PCDHB4 PCDHB5 PCDHB6 PCDHB7 PCDHGA10 PCDHGA2 PCDHGA7 PCDHGC5 PCLO PCOLCE2 PCP4L1 PCSK1N PCSK4 PCSK9 PCYT1B PDCD1LG2 PDE10A PDE3B PDE4C PDE6A PDE6B PDE9A PDGFD PDGFRA PDGFRL PDPN PDZD4 PEG10 PEG3 PELI2 PENK PGAP4 PGCKA1 PHACTR3 PHGDH PHYHD1 PHYHIP PIANP PID1 PIGR PIP5K1B PIPOX PIR PIWIL2 PKDCC PKDREJ PKIA PKIB PLA2G2F PLA2G4E PLA2G7 PLA2R1 PLAAT1 PLAAT3 PLAAT4 PLAC8 PLAG1 PLAGL1 PLCB4 PLCE1 PLCH1 PLEKHA6 PLEKHB1 PLEKHG4 PLEKHG4B PLEKHG6 PLEKHH2 PLIN2 PLIN5 PLLP PLS1 PNCK PNLDC1 PNLIPRP3 PNMA2 PNMA3 PNMA6A PNMA8A PNMA8B PNOC PNPLA3 PODN PODXL2 POMC PON3 POU2AF1 POU2AF2 POU2AF3 PPARG PPARGC1A PPFIA4 PPM1H PPM1L PPP1R1B PPP1R3C PPP1R3G PPP1R9A PRAME PRDM6 PRELP PRF1 PRH2 PRICKLE4 PRIMA1 PRKAA2 PRKAR2B PRKD1 PRKN PRND PRODH PROM1 PROS1 PRPH PRPH2 PRR15 PRR15L PRRX2 PRSS21 PRSS23 PRSS3 PSMB9 PTCH2 PTGER3 PTN PXYLP1 PYGO1 QPCT QPRT RAB26 RAB3B RAB42 RAB6B RAC3 RADIL RADX RAET1E RAET1G RAI2 RANBP17 RAPGEF3 RARB RARRES1 RASGEF1A RASL10B RASL11B RASSF9 RBBP8NL RBM11 RBM20 RBP5 RBP7 RCOR2 REEP1 REEP2 RERG RFLNA RGL3 RGMA RGN RGS11 RGS18 RGS20 RGS5 RHBDL1 RHBDL3 RHEX RHOD RHPN1 RIBC2 RIC3 RIMKLA RIMS2 RINL RIPPLY3 RNASE7 RND2 RNF112 RNF128 RNF150 RNF175 RNF180 RNF207 RNF208 RNF212 RNF222 RNFT2 ROBO2 RORB RPH3AL RPL39L RPRM RPS6KL1 RRAGD RSAD2 RSPH1 RSPH14 RSPO1 RTKN2 RTL5 RTN4RL2 RTP4 RYR1 RYR2 S100A12 SAA1 SACK1A SACK1E SALL1 SALL2 SALL4 SAMD11 SAMD12 SAMD5 SAMD9 SAMD9L SAPCD2 SARM1 SBK1 SBSPON SCARA3 SCARF2 SCG2 SCIN SCML2 SCN2A SCN4B SCN9A SCNN1A SCNN1B SCUBE2 SCUBE3 SDK1 SEC14L2 SEC14L5 SECTM1 SELENBP1 SELENOP SEMA3D SEMA3G SEMA5A SEMA6D SERP2 SERPINB7 SERPINE1 SERPINF1 SERPING1 SERTAD4 SEZ6L2 SFRP4 SGCE SGSM1 SH2D5 SH3BGRL2 SH3TC2 SHC2 SHE SHISA4 SHISAL2A SHOX2 SIGLEC1 SIM2 SIX1 SIX2 SIX4 SLA2 SLAIN1 SLC10A4 SLC13A5 SLC15A2 SLC16A11 SLC16A14 SLC16A4 SLC16A8 SLC17A9 SLC1A1 SLC1A2 SLC22A17 SLC25A21 SLC26A9 SLC27A5 SLC28A3 SLC29A2 SLC29A4 SLC2A10 SLC2A4 SLC30A3 SLC34A2 SLC39A2 SLC44A4 SLC47A1 SLC4A11 SLC4A4 SLC52A1 SLC5A10 SLC5A12 SLC5A5 SLC60A1 SLC6A11 SLC6A16 SLC6A4 SLC7A2 SLC7A4 SLC8A2 SLC9A2 SLC9A3 SLCO4C1 SLFN13 SLIT3 SLURP1 SMAD9 SMARCD3 SMC1B SMIM24 SMOC2 SMPDL3B SNAP25 SNED1 SNX31 SOBP SOSTDC1 SOWAHA SOWAHB SOX2 SOX21 SOX30 SOX5 SOX8 SPACA4 SPAG8 SPATA17 SPATA6 SPEF2 SPIN3 SPIRE2 SPMIP6 SPRR2G SPTBN4 SPTLC3 SPTSSB SRPK3 SRRM3 SRSF12 SSC5D ST6GAL1 ST6GAL2 ST6GALNAC1 ST8SIA1 STAC2 STAG3 STAR STK33 STOX1 STRA6 STRC STXBP6 SULF1 SULT1A2 SULT1C4 SUSD4 SUSD5 SV2A SV2B SVIP SYBU SYCE1L SYCE2 SYCP2 SYDE2 SYN1 SYNDIG1 SYNE4 SYNGR1 SYNGR3 SYT1 SYT17 SYT2 SYT5 TACR1 TAF7L TAFA5 TAS1R3 TBX4 TBX6 TCEA3 TCEAL2 TCF15 TCHH TCIM TCP10L TDRD10 TDRD9 TENM1 TENM2 TENT5B TESMIN TET1 TEX29 TF TFF3 TFR2 TG TGFBI TGFBR3 TH THBS1 THPO THRB THSD1 THSD7A THSD7B TIMP4 TJP3 TLCD4 TLE2 TLL1 TLR3 TM6SF2 TMC4 TMC5 TMEM108 TMEM132B TMEM132E TMEM139 TMEM145 TMEM150C TMEM151B TMEM163 TMEM170B TMEM178A TMEM229B TMEM231 TMEM240 TMEM255A TMEM35A TMEM45B TMEM47 TMEM52 TMEM59L TMEM71 TMEM74 TMEM92 TMPRSS11A TMPRSS2 TMPRSS4 TMSB15A TMSB15B TMT1A TNFRSF10D TNFRSF11B TNFRSF13C TNFRSF18 TNFRSF19 TNFRSF6B TNFSF11 TNFSF13B TNIK TNNI3K TNNT1 TNXB TOR4A TPO TPPP TRAM1L1 TRIM17 TRIM2 TRIM22 TRIM6 TRMT9B TRO TRPC1 TRPV4 TRPV6 TSPAN1 TSPAN10 TSPAN18 TSPAN7 TSPOAP1 TSPYL5 TTC28 TTC39A TUB TUBB2B TULP1 UBE2QL1 UCHL1 UGT1A6 UGT8 ULBP1 UPB1 UPK1B UPK3B UPP1 USP2 USP51 VASH2 VAX2 VEGFC VEGFD VPREB3 VPS37D VSIG2 VSTM2L VSTM4 VTCN1 VWA2 VWA5B2 VWCE WARS1 WASF3 WDR72 WFDC12 WFDC2 WFDC3 WFIKKN1 WIPF3 WNK2 WNK3 WNT16 WNT2B WNT6 WNT7A WNT9A WSCD1 WSCD2 XAF1 XCL1 XDH XK XPNPEP2 XYLT1 YBX2 YJEFN3 ZBED2 ZBED3 ZBP1 ZBTB10 ZBTB32 ZBTB7C ZCCHC18 ZDHHC11 ZDHHC15 ZDHHC2 ZFP28 ZFP82 ZFPM2 ZG16B ZMAT1 ZMYND10 ZNF135 ZNF177 ZNF208 ZNF214 ZNF215 ZNF229 ZNF239 ZNF253 ZNF254 ZNF280B ZNF285 ZNF320 ZNF334 ZNF345 ZNF347 ZNF354C ZNF415 ZNF418 ZNF420 ZNF423 ZNF429 ZNF43 ZNF433 ZNF454 ZNF470 ZNF471 ZNF483 ZNF486 ZNF491 ZNF493 ZNF525 ZNF528 ZNF541 ZNF568 ZNF569 ZNF570 ZNF582 ZNF583 ZNF607 ZNF610 ZNF625 ZNF626 ZNF665 ZNF667 ZNF677 ZNF681 ZNF682 ZNF711 ZNF717 ZNF737 ZNF793 ZNF813 ZNF829 ZNF83 ZNF844 ZNF85 ZNF853 ZNF879 ZNF880 ZNF883 ZNF93 ZSCAN18 ZYG11A

Column: mmc5.xlsx-MutSig_genes_differentially_dis-Supplementary_table_4_Significantly_mutated_genes_that_are_differentially_distributed_between_MethylMix_subtypes
Caption: 2.2e − 16, occurring almost exclusively within the hypomethylated NSD1-Smoking subtype (Supplementary Fig. 5, **Supplementary Table 4**)  Supplementary Table 4Significantly mutated genes that are differentially distributed between MethylMix subtypes
Genes (8): B2M CASP8 CDKN2A FAT1 HRAS NOTCH1 NSD1 TP53

Column: mmc9.xlsx-Supplementary_figure_8_txt-Supplementary_table_8_Tumor_suppressor_and_cancer_mutated_genes_hypermethylated_and_or_downregulated_within_the_CIMP-Atypical_subtype
Caption: causally implicated in cancer, listed within COSMIC cancer Gene Census (Forbes et al., 2008) (**Supplementary Table 8**)  Supplementary Table 8Tumor suppressor and cancer mutated genes hypermethylate and/or downregulated within the CIMP-atypical subtype
Genes (97): ADAMTS18 ADGRB2 AHRR BEX2 BHLHE41 BIK CABLES2 CACNA2D3 CADM1 CBFA2T3 CCDC136 CDH4 CDKN2C CLU COL4A3 CPNE7 DAPK1 DIRAS1 DIS3L2 DLEC1 DMTN E2F1 EGR2 EPB41L3 EPHB6 ETV6 FHIT FOXA1 GNMT GPC3 GPX3 GRIN2A HLTF ID4 IGFBP5 KL L3MBTL4 LGR6 LHX6 LIFR LSAMP LTF LXN MAL MFHAS1 MME MSMB MT1G MT1M MTUS1 NDN NDRG4 NEURL1 NR4A1 NRCAM NTRK3 NUPR1 PANX2 PAX6 PDGFRL PEG3 PHLPP1 PLAAT3 PLAGL1 PLCE1 PLPP5 PPM1L PPP1R1B PRKAA1 PRKN PRODH PTCH1 PTCH2 PTPN6 RARB RASL10B RBBP7 SALL2 SALL4 SCRIB SLC39A4 SMO SPARCL1 SPRY2 TFPI2 TGFBR3 THRB TMPRSS11A TNFRSF18 TSC2 UCHL1 WNK2 YPEL3 ZBTB7C ZDHHC2 ZFHX3 ZMYND10

Column: mmc9.xlsx-Supplementary_figure_8_txt-Unnamed_4
Genes (65): ACKR3 ACSL6 AFF3 APOBEC3B ASPSCR1 BCL11A BCL2 BCL9 BRD4 BTG1 CACNA1D CBFA2T3 CCNB1IP1 CDKN2C DDR2 DNMT3A ELN ERBB3 ETV1 ETV6 FGFR1 FGFR2 FHIT FLI1 FOXA1 GAS7 GPC3 GRIN2A HEY1 HLF JAK3 KAT6B KIAA1549 KIT LEF1 LIFR MECOM MITF MLF1 MLLT11 MSI2 MYB MYCN MYH11 NFE2L2 NTRK3 OMD PATZ1 PBX1 PDGFRA PLAG1 POU2AF1 PPARG PTCH1 RAF1 RANBP17 SLC34A2 SMO SOX2 TBL1XR1 TET1 TMPRSS2 TSC2 ZFHX3 ZNF331
